Paper: PMC13606068
Gene lists read by software from the paper's tables and supplementary files (Rummagene). Names were converted to human gene symbols, whatever the organism studied; row order is not kept.

Column: v1.xml-Table_1-GENES; v1.xml-Table_2-GENE
Genes (5): CDH23, MTIF2, CDON, STOML1, ERCC6L2
